Source: Rummagene, which extracts columns of genes from supplementary tables. Genes are given as human symbols even where the study used another organism, and not in the table's order.

Genes (1423): MRPL37, ETF1, LMOD2, PIK3R4, CSK, TNPO2, TARS1, SLIRP, ETHE1, SMARCD3, PEX3, RPL14, COQ3, TMF1, ZNF804B, SYNJ2BP, DARS1, ZC3H15, CNN2, WDR44, ATG7, GARRE1, SLC26A6, CHMP4B, RAD23A, TTC27, MTRF1L, DMXL2, SEC24D, BTF3L4, SARNP, DYNLL2, HMCN1, GZMB, CCNL2, NAGK, TPI1, OR7A17, KCTD12, PKMYT1, TMEM167A, GM2A, TDRD3, SYDE1, MARCHF6, CLNS1A, STK24, PDAP1, PSENEN, GCC1, CERS2, YWHAZ, UTP15, SBF1, ASL, CDC42, NCBP2AS2, SELENOK, PPP6R3, GPR176, ARHGEF1, CTU2, CLIC4, LIN7C, CTSL, PSMD2, NCKAP5L, EBNA1BP2, HIGD1A, AHCY, CEP192, OXR1, SNX2, IKBKE, NHLRC2, FGL1, PEAR1, NABP2, MYH11, KLF4, TUBA1C, MRI1, NDUFAF8, MTCH2, SELENOF, CACNA2D1, MB21D2, KIDINS220, STRIP1, PLA2G15, KHDRBS3, MIGA1, CD99L2, PDIA6, HEBP2, AACS, ARVCF, MCMBP, NDUFA3, FSIP2, TENM4, C7orf25, PSMD7, ANKRD27, XRCC4, QNG1, SELENOH, NDUFC2, SGCB, CTNND1, RNF4, IMPDH2, LAP3, VPS13B, PCYT1A, MAPK8, BLMH, AP3D1, SPTLC2, ACOT8, TCP11L1, LTO1, SH3D19, THUMPD3, PIGX, G6PD, COMMD8, ARFIP1, AARS1, SNTA1, HS1BP3, DERA, HEXB, PBLD, UBE2G2, NNMT, VAMP3, POLG2, ETFA, COASY, EXT2, SCRN1, BBS4, GNPNAT1, ZC3HAV1L, FMNL3, WDR55, USH2A, DDX19A, TRMT1, ARID3A, PIGS, APPBP2, NFKBIL1, SLC4A4, PCMT1, OXTR, POLR1E, MAP6, KL, FAIM, SORBS1, KIAA2013, CSTB, SASH1, ZDHHC7, PIP5K1A, PPA1, TMSB15A, NAALADL2, MED12L, RHEB, PFDN6, ENO1, AKT3, RIPK1, IPO5, TIPRL, STIM2, RAB2A, CCNT2, HEMK2, ATG13, SRI, TNXB, KARS1, UGDH, AURKAIP1, CAAP1, NUDT10, MRPL50, MARK3, PPP2R1B, TSPAN31, NDUFS3, NSMAF, BABAM2, MPG, DPYSL2, ENPP4, MMS19, SPRYD3, PLAA, PDHB, BLK, DENND4B, PCNT, IDI1, MPDZ, ACO2, SIAE, ZNF644, RAI1, ARHGEF16, PRR3, ATP8B1, MRPL51, PLCD3, CHCHD1, CCDC15, PTTG1IP, NUDCD1, SDHD, SRSF6, NR2C2AP, ATG5, ATRAID, PSMD3, ZBTB1, TXNL4A, TGFBI, SNU13, MOCS1, ETFB, KCNN4, LYRM1, SRM, MCUR1, ZRANB2, NHSL2, PRDX1, FAM241A, GAPDH, NIT1, LYRM4, RIC1, FCN3, GSS, TRIM27, BORCS5, NAV1, ZNF316, GPR161, VWA8, TIMP2, ABCD3, VTI1B, CTDP1, PSPH, LRPAP1, RAB18, SPHK1, LARP4B, MICA, HAPLN1, ITPR3, BRI3BP, MRPL35, PGPEP1, ATG12, DAP, VAMP5, VPS26B, DPYD, MARCKS, BORCS8, TSC22D4, MAP3K4, POTEJ, HEXIM1, SEC31A, FZD8, CLTB, LEMD3, MTCH1, GPC1, ERLIN2, SPART, RNF25, TMEM131, LDHB, PHF1, ESPL1, SLC5A6, RPUSD3, MRPS34, MRPS12, PURB, TIMM9, NTAN1, GLO1, NUDT9, ALDOA, MIEN1, GCSH, MOSPD2, POFUT1, PIK3C2A, VDAC1, TMEM50A, CYRIB, EVA1B, RIN3, RBM19, AP2B1, TAGLN3, TRAPPC10, CCDC77, SRA1, PAAF1, PTPRK, LRP1, COMMD4, SAYSD1, UXT, ATP5F1E, ZWINT, GOT1, SC5D, OSBP, RAB29, PDCD2L, MPPE1, ATP6V0D1, RAC1, AAK1, NDUFA13, GSK3B, WWC2, SUMF1, CLIP3, PTPN11, ZPR1, PON2, HTD2, MRPS30, GZMA, HIVEP3, HARS2, RPLP1, CISD3, PIGO, CTPS2, EHHADH, GADD45GIP1, PRRC2B, CLK2, PIK3C2B, SLC25A19, DNAJB12, TWSG1, DYSF, SSC5D, MPI, UQCRFS1, PSMD1, TENM3, GFPT2, MPDU1, THADA, TYK2, TTC39B, LOXL1, CHST7, FABP3, MDP1, DIRAS1, ATP5F1D, CREB3L1, RAB8B, PFKFB2, UBE2N, SCRIB, MRPL58, GLIPR1, MYCBP, GSE1, NPTN, PLXNA3, TRMT2A, GPI, ITGA8, COL6A6, HSPE1, TF, EFHD2, CD55, ME1, STAMBPL1, TAOK2, SEC23A, SYNRG, MRPL17, SERINC3, ABCB7, HUWE1, SLC12A9, PI4KB, PGM1, SLC67A1, CLASRP, PSMA1, B3GALNT1, CCS, CLDND1, GSDME, PSMA4, UBFD1, DBI, PYCR3, ZNF813, MIF, ARIH2, ITGB1, MNAT1, HMGA1, RASSF1, ARHGAP25, MRPS11, PLD3, RRN3, AP1S1, SRPRA, PITPNA, CCND1, SMAP2, HIGD2A, TSPYL1, ANKRD24, AMFR, SNX30, ALDH9A1, NUDT5, REEP2, PIF1, DPP7, MIOS, WDR46, MAN2A2, MDC1, PFDN2, COX5A, PMM2, COMMD2, WDFY1, CCDC167, PIGM, SHARPIN, DEGS1, LETM1, ORAI1, DNA2, COQ5, TARBP2, ACOT1, RAB27A, GRAMD1A, RUNX2, ZC3HAV1, TUT1, SNX6, DLG5, VIM, COX17, MAP2K1, STX7, NDUFB3, TXNDC15, UBXN8, MRPL57, DNAJC14, LMOD1, CFAP157, GEN1, WARS1, MOCS2, EARS2, AIPL1, TBC1D15, MNDA, IDE, STAMBP, TOPAZ1, PGGT1B, CNTLN, ERICH1, MT-ND2, MYOF, KANK1, CST3, AP2M1, PRKAA1, ZDHHC3, ABHD12, MYO10, MRPL14, PEX16, NSUN7, RPN2, PPP4R3C, FHL1, GBE1, SLC25A5, PHKG2, UBE2H, NEGR1, C17orf75, NDUFS2, MLF2, AOC1, PIGT, PALS1, BSDC1, ENOSF1, POM121C, TMT1A, PPM1B, RMDN3, ATP5ME, EFL1, NDUFAF4, KIF13B, PAFAH2, MRPL33, MRPL27, MRPL11, RNF113A, RAB6B, WBP1, ENO3, POMT2, CARS1, UNC93B1, BAG1, NCBP2, SPTY2D1, HMGCR, MARVELD1, MYL12A, MRPL10, CLCC1, GLA, ARHGAP32, PRICKLE2, BZW2, BOD1, ULK3, HMGN3, CALHM2, SLC15A4, AGPAT5, PGLS, NIBAN1, SUCLG1, GGT7, PSMC1, PSMC2, EDEM2, ZFAND3, TP53BP2, ERO1B, SARS1, C1orf35, NME1, CHN1, ATP6AP1, PTGR2, MAPK1, TMEM120A, CWC15, PTPN6, PCDHGB5, EMP2, LPGAT1, IPO4, PNO1, AK3, RAB11FIP5, SELENON, MRPL15, MYORG, FUS, HDAC3, PSMB3, SIPA1, NENF, BAIAP2L1, MITD1, COPS5, KIAA0319L, MRAS, VWA3B, FAM114A2, LHFPL2, NDUFB6, VPS35L, PGK1, ITGA2, SRSF3, OSBPL2, MYO15A, VMA12, AFF4, CES2, ZBTB7B, IGF2, YWHAH, ECPAS, CLTA, HDHD2, ERG28, NDUFV2, NDUFS8, SNAP47, TNFRSF10C, DLD, SULT2B1, KPNB1, NAXE, SH3GL1, DCUN1D1, SMPD1, ASPH, CYB561, LRP10, PAFAH1B1, TUBAL3, CIBAR1, SUCO, PPP1R9B, PSME1, DNM1L, MEGF8, TRIM24, NOTCH1, NDUFA8, ROMO1, SERPINB6, SECISBP2L, CALML3, KRTCAP2, ALKBH7, PI4KA, GPATCH1, IGFBP6, CEP44, ACAA1, ALG13, RDH10, NFKB2, ATP5MG, NDUFB7, TWF2, AKR1B1, HLA-B, FABP5, RC3H1, IFT81, UMPS, OR1M1, RRP9, UBQLN4, ZNF235, TFPI2, NDUFB4, BRCC3, AP2A1, HBA2, SLC25A20, DNM3, PTRHD1, RABL6, SLC26A2, FAM3A, B3GAT3, PLEKHG3, EPB41, AP1S2, POLR2H, IST1, SCAF11, NAA35, TOPBP1, PSMD12, EXD2, C1GALT1C1, CEP295, HYCC1, NDUFS7, MPP2, IRAK1, KIRREL1, RPUSD4, L3MBTL3, WASHC2A, PRPSAP1, NCAPH2, DAB2, VMA22, APOL6, VDAC3, NT5DC3, MORF4L2, QSER1, ZNF706, SERPINB1, AKR1A1, ELP3, PBXIP1, UBQLN1, NUDT18, PFDN1, BCAP29, MOB4, LIMK2, ADH5, RNF144A, BAG2, ARF5, PPIL3, NDUFB2, NBEAL1, RARS1, TNRC6C, UBE2D1, SLC30A9, VPS4B, PPOX, ISG15, MON1A, DNAJB7, SRRM1, NARS1, RABEP2, DCTPP1, NHSL3, RNF185, MRPS9, PPP6R1, ASPHD1, MRPL52, ATXN2, PAIP2, MORC1, PMFBP1, DDRGK1, STX3, DNAJC6, MAN2B1, SLC20A2, MYO9B, SELENOS, UBTD1, UTRN, RAB21, IFI35, PMPCB, PSME2, EIF4EBP1, SUMO4, ERBIN, KXD1, PRRC1, SYNPO, LYPLA2, EXTL3, SOS1, PSMC4, MAST2, RELB, GFM2, LARP1B, STX6, MRPL47, ORAI2, FZR1, FNTA, BBS1, FLOT1, SGPP1, RNF14, SS18, CASP8, FERRY3, GBP1, GNG10, GDI2, DRG2, FGF17, IRAG1, BMPER, ARHGEF40, BLOC1S6, QSOX1, RAB3B, SNF8, PFDN5, VAMP2, AGPAT3, SELENOT, MIPOL1, STAT3, DNAJB2, ALG1, EPN2, VTA1, DCAF15, FKBP7, FBXO9, STARD7, TTC28, NECTIN3, ADA, RUFY2, COTL1, CMTM7, CROCC2, DSTN, MT-ND4, TARS3, UGP2, MDH1, UBE2M, C1orf52, MT-ATP8, PRR30, BLZF1, SLC6A16, RAN, PTDSS2, ESYT1, ANXA3, PRDX5, LIMA1, URM1, ETV6, TP53BP1, RNMT, STK11, ZCRB1, ADPRS, CNDP2, MET, EPB41L1, DPY30, FMN1, MCL1, VPS50, C6orf118, HLA-F, SLC27A4, ATR, SLC35B1, FAR1, PGAM5, KCTD17, SCARA5, MAB21L1, SLC43A3, TUFM, SMG9, ODF2, COX20, SIRT1, SPG7, RBCK1, CDC42SE1, ATP5F1A, PAFAH1B2, BMPR2, NDUFAF3, ACP1, MRRF, YARS1, TMEM87B, MIPEP, STUB1, PRMT5, TFB2M, DCTD, TMEM129, ZNF714, MRPS7, RO60, SPAG9, SNIP1, UBA5, TRA2A, B3GALT6, COPB2, PPAT, JCAD, FLNB, AHSA1, SHANK1, SLC12A2, GNL3L, NFASC, CNOT6L, PEX11A, UBE2V2, BCS1L, PTK7, TTC17, MIF4GD, XPO5, NDUFS1, C1orf174, SIRT3, HDGFL3, CAND1, ZNF839, IGHMBP2, SORD, KNOP1, NDUFS4, ARHGEF28, NEO1, KDSR, LRBA, PARG, EPHA3, RB1CC1, SETD7, NME6, KANSL3, BET1, COX16, ITGA6, MPHOSPH8, NHSL1, SLC25A3, ABCC4, GFM1, PLXNA2, PLEK, CHPF2, UBE2Z, NUTF2, FBXO5, AP4M1, SLC8A1, ARCN1, KBTBD11, KAZN, GCN1, NEK7, RAB11A, LNPK, OXCT1, NUCB1, SNRPC, TRAPPC8, ACTA1, XPNPEP1, ARL6IP5, DAD1, PCDHGB2, GOSR2, ARHGEF17, GART, CPT1A, AGPAT2, ARHGAP1, CDK16, GBP2, ATG9A, YME1L1, UBQLN2, CHMP2B, PEX5, COMMD3, KIAA0825, DNAJC16, ANTKMT, EBAG9, CTTNBP2NL, KCTD5, UBE2D3, GGCT, ASMTL, GDI1, LLPH, MRPL24, NTN4, USP36, GALK1, INF2, SDF4, PRNP, ELP4, ARAF, P4HTM, FASTKD5, HSP90AB1, ATIC, PIAS4, MICALL1, SETX, ZNF428, ZDHHC5, AMPD2, VPS28, PSMD5, PYURF, TMEM200A, BUD23, PBDC1, SLC35G2, DNAJB14, NOL8, PHF21A, ARHGEF7, CH25H, DRC12, ITPRID2, NME7, ADRM1, PIGK, CS, ANAPC4, DVL1, SRR, RRAGC, EEA1, OR52A1, APBA1, PTGFRN, PPP2R2A, SUGP2, USP32, CHM, TUBB8, LMAN2L, VIPAS39, TRAFD1, MRPL38, RNGTT, FKBP8, RMC1, AKT1, SLC52A2, ISCA1, CTNNA1, NCBP3, ABRAXAS2, RAD23B, AFG1L, TICRR, PSMD14, MFSD6L, TPM4, GATC, ACBD6, TSG101, FBXL6, PCDHA9, PIP4K2B, SLC2A6, MRPL42, UBXN1, ANO6, CRKL, CBX5, COIL, MAP3K2, BTN3A3, PSMG2, NFKB1, ALDOC, PTPN9, DDT, VBP1, CNTNAP1, CCDC90B, F3, GPT2, PRAG1, TAB2, PRKRA, MRPL54, DHRS7, CNTROB, ALKBH5, PYGB, GPAT4, IGSF8, SRSF9, PLPBP, MASTL, RIMKLB, RBM7, SLC39A11, MSRB3, USP9X, ATRN, MRPS26, MAFG, PEA15, SCRN2, NDUFA10, MRPL36, DTD1, MAP2K2, PTRH2, MRPL53, ATF7IP, SPRYD7, SIRT6, LTN1, AMACR, SURF4, MRPL30, AKAP17A, DARS2, PIGN, MRPL28, FXR2, STX2, G6PC3, ARID4B, HIBADH, PSMD13, CLPTM1, TMEM231, HERC6, SPTLC1, NAV3, DHCR7, RCC1L, TP53I11, ZHX3, GALE, CASK, UCHL5, RSPRY1, NSD3, STK26, SFSWAP, IDH3G, PMPCA, ALDH3B1, WDR76, DENR, CDCA3, NMI, PDE6A, COPS3, NDUFA7, EIF1AY, EXOSC4, PSMD6, IFT27, CNOT2, STK38, VPS35, RABGGTB, GARS1, FDPS, PA2G4, HSDL1, NOM1, DRG1, MACF1, IQSEC2, PIEZO1, CUL3, PPCS, KIAA1549L, CRLF3, JAGN1, SDHC, TMEM59, SMIM7, KNDC1, COX5B, PFDN4, MRPL55, PLEKHG2, CDH2, CBARP, INPP4B, YY1AP1, KGD4, SLC27A1, TUBB4B, ELP2, BABAM1, CLPB, ESD, TFG, PGM3, YWHAG, IRGQ, FBXO38, PSMB4, SLC7A1, CAVIN2, FBXW11, RGS10, COQ9, ARHGEF2, HEBP1, USP25, MTHFS, KDELR1, EEF1A1, ARF1, PSMA2, PRMT1, NUCKS1, CYBA, PCBD1, VPS25, ATP6AP2, ANXA6, ATF6B, DPAGT1, RND3, PPP5C, BPGM, DOK1, ZNRF2, RAB30, NCOA3, TMEM168, SUCLA2, PSMC5, SHROOM3, MEGF6, DMAC2, IGF2BP3, ARHGEF35, WFDC1, ERLIN1, NKX2-2, UBXN6, YAF2, RFLNB, PLEC, GATB, WNT5B, MRPL43, DNAJA2, FUBP1, ATP5PF, TMSB4X, ESS2, RPL27, RWDD1, TPT1, ELMO1, PARD3B, NDUFV1, NDUFV3, TFB1M, CSNK1E, MTF1, IFT22, NDUFA12, ATAD3B, FDXR, TCIRG1, ADSL, PMVK, OXSR1, FAM114A1, CASP4, BACH1, OTULIN, GYG1, STX8, CNOT3, TAX1BP3, FNDC3A, EFR3B, CTNNB1, ARFGAP2, APOA2, MAN1A2, ZNF800, SEC62, DCPH1, CLOCK, TPMT, INPP5K, AIMP2, MTMR14, ARF3, ANKRD52, TUBB, KLHL9, FAM180A, LIMD2, PHGDH, PXK, PTPN12, RPS6KB1, HADHA, TCP11L2, UCHL1, MYO1C, PKD2, GLMP, KLC4, RNASEL, YWHAE, OSBPL3, PEF1, POM121, GHR, CNST, DDX19B, LDHA, IGF1R, FPGT, P3H2, MRPL13, HS3ST3A1, NFX1, GOLIM4, SEC13, ADSS2, LMO7, UCHL3, HADHB, COX4I1, CCDC134, FTSJ3, MCTS1, CDC37L1, UBA1, SH3GLB1, NET1, UBE2K, RER1, VPS26C, SDF2L1, AMD1, ARHGAP31, GSPT1, RUFY1, COPA, PREP, PDE7A, THEM4, LANCL2, SCARF2, ATP5F1B, TXNDC11, BAZ2A, EIF5, PGAM1, MAP7D3, MAGT1, CCDC137, ZGRF1, OGDH, ALCAM, HIKESHI, EBPL, SRSF11, PLSCR4, CNRIP1, MCFD2, EIF5A, SLC25A42, TGFBR2, SLC16A2, SLC30A7, MT-ND6, SUFU, BMPR1A, MTMR1, TMEM237, ELL2, PDGFD, ATP6V1F, RELA, ATP5PD, SFXN5, GMPPB, UPP1, UBE2D2, FLOT2, GCLC, LYPLA1, GMDS, PSMA5, PFKL, LTA4H, PITPNB, RAB3D, TSPAN3, SPP2, NDUFC1, XPOT, CRTC3, RIOK3, NDUFA5, CRIM1, ECHS1, SDC1, GRSF1, STIM1, PSMD8, HMGA2, POLR1G, ITGB8, BNIP3, EMP3, OBI1, TUBA4A
Column: EMS195230-supplement-Table_S2.xlsx-Sheet1-Unnamed_2

Genes (216): ABCD3, MRPS9, MRPL30, PIF1, ATP5F1A, SLC25A42, GATC, SLC25A3, NDUFC1, MRPL28, AFG1L, SLC25A5, MRPL11, RCC1L, NDUFA12, DBI, LYRM1, HADHB, MRPS34, ISCA1, BCS1L, FASTKD5, ATP5F1E, MRPL55, COASY, NDUFAF3, NDUFB6, GADD45GIP1, ATP5F1B, MRPL57, SDHD, PMPCB, NDUFA8, NDUFS2, MIGA1, SLIRP, ATP5ME, PGAM5, MOCS1, NDUFA7, VWA8, HIBADH, MIPEP, VDAC1, SUCLA2, MRPL10, SPG7, ETFB, NDUFV2, ROMO1, MRPL50, SFXN5, COQ9, NIT1, COQ5, CLPB, NDUFV1, VDAC3, MT-ATP8, CPT1A, ANTKMT, MTHFS, FKBP8, MRPL51, COQ3, MRPL52, RPUSD4, COX5B, NDUFA3, STARD7, ATP5MG, ACAA1, ATAD3B, SLC30A9, YME1L1, NME6, TRMT1, TUFM, NDUFC2, KGD4, LYRM4, CASP8, IDI1, TFB2M, MRPL47, MT-ND4, MRPL27, SLC25A20, HEBP1, ARF5, MCUR1, COX4I1, COX5A, MRPL13, OXCT1, SPTLC2, ATP5PF, RPUSD3, AMACR, THEM4, PPOX, CCDC90B, GCSH, PYURF, ABCB7, MRRF, ALDH9A1, SDHC, PRDX5, DLD, SIRT3, DMAC2, ACO2, MT-ND6, MSRB3, NDUFS4, NDUFB3, CS, MRPL33, HADHA, MTCH1, COX20, NUDT5, NDUFS8, SLC25A19, NDUFV3, HSPE1, MRPL36, OXR1, GPT2, DARS2, HARS2, MCL1, ETFA, IDH3G, MRPL15, SYNJ2BP, PTRH2, NDUFS7, ATP5F1D, MTCH2, CHCHD1, EHHADH, HIGD2A, MT-ND2, OGDH, MRPS7, MRPL37, DNA2, LDHB, MRPL14, MRPL42, HSDL1, COX16, KARS1, FDXR, MRPL43, NDUFS3, AGPAT5, MRPL17, NT5DC3, GRSF1, ECHS1, ETHE1, GARS1, MRPS26, LAP3, MRPS11, HTD2, POLG2, AK3, MRPL54, NDUFS1, GFM2, GFM1, TFB1M, MRPL53, NDUFA13, MRPL35, NDUFB2, PMPCA, FDPS, NDUFB7, MRPL38, PLPBP, TIMM9, PDHB, AURKAIP1, LYPLA1, NDUFA10, DNM1L, HIGD1A, NDUFAF4, NAXE, MRPS30, NDUFA5, UQCRFS1, SUCLG1, ATP5PD, GATB, NDUFB4, EXD2, ALKBH7, BNIP3, MRPL58, RMDN3, CISD3, MTRF1L, NUDT9, MRPL24, MRPS12, NDUFAF8, LETM1, COX17, IDE, EARS2
Column: EMS195230-supplement-Table_S3.xlsx-Mitochondria_proteins-Unnamed_2

Genes (57): ULK3, ATG12, RHEB, RB1CC1, PIK3R4, MDH1, RRAGC, SPTLC1, SH3GLB1, TMEM59, CHMP4B, ALKBH5, TRAPPC8, DAP, EVA1B, VPS28, SIRT1, PRKAA1, MTMR14, TSG101, IST1, TAB2, LARP1B, MYH11, REEP2, CHMP2B, ATG5, UBQLN2, QSOX1, AKT1, VPS25, FXR2, RNF185, UBQLN4, SPTLC2, HAPLN1, VTA1, BNIP3, STK11, PEX3, UBQLN1, KIAA1549L, VPS4B, VTI1B, PIP4K2B, TCIRG1, SLC25A19, MET, PAFAH1B2, SNF8, VDAC1, ATG9A, VIPAS39, DYNLL2, ATG7, ATG13, MAP2K1
Column: EMS195230-supplement-Table_S3.xlsx-Autophagy_proteins-Unnamed_2

Paper: PMC7616334
